Paper: PMC7580001 (part 8 of 9)
Gene lists read by software from the paper's tables and supplementary files (Rummagene). Names were converted to human gene symbols, whatever the organism studied; row order is not kept.

Column: 12920_2020_777_MOESM8_ESM.xlsx-IDC_HotNet2_SNV_input-Unnamed_305
Genes (11): SLC6A3 FCGBP AK9 H2BC13 DCHS2 GLDC VWA2 FSD1L PLXNA4 GRID1 VPS4B

Column: 12920_2020_777_MOESM8_ESM.xlsx-IDC_HotNet2_SNV_input-Unnamed_306
Genes (11): MUSK MAS1L AP3D1 SHLD2 FSTL5 MCMBP UBN2 IRX4 MEGF8 FIG4 MPDZ

Column: 12920_2020_777_MOESM8_ESM.xlsx-IDC_HotNet2_SNV_input-Unnamed_307
Genes (10): AMD1 ICE1 TAF1L VASP PYROXD2 ZNF77 MAS1L GSN OR9A4 TRAPPC11

Column: 12920_2020_777_MOESM8_ESM.xlsx-IDC_HotNet2_SNV_input-Unnamed_308
Genes (10): VARS2 UNC13B ZNF432 DNAH5 ENTPD7 OR5C1 JAKMIP3 IRF2 TUBE1 SLC25A41

Column: 12920_2020_777_MOESM8_ESM.xlsx-IDC_HotNet2_SNV_input-Unnamed_309
Genes (11): COQ4 ZNF432 GSTO1 MUCL3 CA9 ROS1 PLEKHG4B NIPBL PKP3 EPHB6 SLC25A41

Column: 12920_2020_777_MOESM8_ESM.xlsx-IDC_HotNet2_SNV_input-Unnamed_310
Genes (11): FAM184A NRAP FRMPD1 OR2A14 POU5F1 PHRF1 ZNF841 IL31RA TBC1D13 PDCD6 CERS4

Column: 12920_2020_777_MOESM8_ESM.xlsx-IDC_HotNet2_SNV_input-Unnamed_311
Genes (11): PRRC2B ACTBL2 EHMT2 TRDN RRM1 INPP5F CNTNAP3 ZNF836 EZH2 ICAM4 AHRR

Column: 12920_2020_777_MOESM8_ESM.xlsx-IDC_HotNet2_SNV_input-Unnamed_312
Genes (11): RAPGEF1 CEP72 ABCB8 OR51I1 HTRA1 VN1R2 CYP21A2 DNM2 SLC30A5 THEMIS ZNF658

Column: 12920_2020_777_MOESM8_ESM.xlsx-IDC_HotNet2_SNV_input-Unnamed_313
Genes (11): CTBP2 NOTCH4 ELAVL3 TRIP13 ZNF658 STKLD1 CSMD1 LAMA2 ZSCAN4 DCHS1 MCCC2

Column: 12920_2020_777_MOESM8_ESM.xlsx-IDC_HotNet2_SNV_input-Unnamed_314
Genes (11): RXRA EIF4G2 ZNF700 ATPSCKMT KIFC1 ANGPT2 SAMD3 APBA1 ZNF343 MKI67 HMGCR

Column: 12920_2020_777_MOESM8_ESM.xlsx-IDC_HotNet2_SNV_input-Unnamed_315
Genes (11): SOX6 ENPP1 HOMER3 IP6K3 GRIN1 CCT5 SIRT3 AGGF1 RALGAPA2 TRPM6 SOX7

Column: 12920_2020_777_MOESM8_ESM.xlsx-IDC_HotNet2_SNV_input-Unnamed_316
Genes (10): AP3B1 TAAR1 OTOG DOK2 ZNF76 OR52D1 VPS13A SSNA1 HOMER3 CBFA2T2

Column: 12920_2020_777_MOESM8_ESM.xlsx-IDC_HotNet2_SNV_input-Unnamed_317
Genes (11): HIVEP2 C6orf89 LNPEP MYOF LGI3 HPS5 OR6A2 DNAH5 VPS13A MMP9 ZNF90

Column: 12920_2020_777_MOESM8_ESM.xlsx-IDC_HotNet2_SNV_input-Unnamed_318
Genes (11): ZNF143 DNAH5 MDGA1 MAG SPATA31D1 UTRN ACSM6 ZMYND8 CCAR2 CHD1 KCNA4

Column: 12920_2020_777_MOESM8_ESM.xlsx-IDC_HotNet2_SNV_input-Unnamed_319
Genes (11): FRS3 KATNA1 RYR1 ZNF622 SLC9A8 CTR9 GSR PPIP5K2 ACADSB SPATA31E1 DEPDC7

Column: 12920_2020_777_MOESM8_ESM.xlsx-IDC_HotNet2_SNV_input-Unnamed_320
Genes (11): FER ULBP1 HIPK3 USH1C NUTM2F CIC ANK1 MMP21 MYO10 PRICKLE4 DPM1

Column: 12920_2020_777_MOESM8_ESM.xlsx-IDC_HotNet2_SNV_input-Unnamed_321
Genes (11): KCNC1 GNAS SYNE1 PXDNL KIAA1549L CFAP46 KLC4 CDH10 ZNF233 REEP5 GATA3

Column: 12920_2020_777_MOESM8_ESM.xlsx-IDC_HotNet2_SNV_input-Unnamed_322
Genes (11): PXDNL ARID1B SLC1A3 PTK7 TCP11L1 CD44 TMEM143 CELF2 PAXBP1 TRPM5 TSSK1B

Column: 12920_2020_777_MOESM8_ESM.xlsx-IDC_HotNet2_SNV_input-Unnamed_323
Genes (10): TULP4 RP1 FRMD4A DONSON ZNF474 TMEM63B RAG1 KCNJ11 FLT3LG NIPBL

Column: 12920_2020_777_MOESM8_ESM.xlsx-IDC_HotNet2_SNV_input-Unnamed_324
Genes (11): MEGF10 NIPBL RUNX1 ARMC3 SLC35C1 AP2A1 XKR4 E2F8 ACCSL TMEM63B AFDN

Column: 12920_2020_777_MOESM8_ESM.xlsx-IDC_HotNet2_SNV_input-Unnamed_325
Genes (11): INTS1 ARHGAP12 NFKBIE SLC12A2 DNAJC5B CPLANE1 ANO3 UBASH3A PEX16 ACCS ACP4

Column: 12920_2020_777_MOESM8_ESM.xlsx-IDC_HotNet2_SNV_input-Unnamed_326
Genes (11): PDE9A IL3 NUP155 RET QSER1 AMBRA1 AMZ1 KLK15 ARFGEF1 ADGRF5 ACP2

Column: 12920_2020_777_MOESM8_ESM.xlsx-IDC_HotNet2_SNV_input-Unnamed_327
Genes (10): BCR MAPK8IP1 OR4B1 BEND6 P4HA2 MROH2B PRKCG AIMP2 ARFGEF1 OR5D16

Column: 12920_2020_777_MOESM8_ESM.xlsx-IDC_HotNet2_SNV_input-Unnamed_328
Genes (11): NLRP8 ITGB8 OR8K5 COL9A1 ARFGEF1 VWCE A1CF MAP3K1 IL2RB P4HA2 PTPRJ

Column: 12920_2020_777_MOESM8_ESM.xlsx-IDC_HotNet2_SNV_input-Unnamed_329
Genes (11): KIF2A ZNF460 TRPA1 OR10W1 KDM3B OR4S2 BICC1 FADS2 PKD1L1 PICK1 MDN1

Column: 12920_2020_777_MOESM8_ESM.xlsx-IDC_HotNet2_SNV_input-Unnamed_330
Genes (11): STING1 ZNF460 OR5M3 CWC27 SLC10A5 NXF1 ABCA13 CRELD2 MDN1 PRPF19 FAM13C

Column: 12920_2020_777_MOESM8_ESM.xlsx-IDC_HotNet2_SNV_input-Unnamed_331
Genes (11): SIM1 SLC22A8 CENPH JMJD1C ABCA13 PSKH2 OR5M1 SAXO4 PCDHA3 PLXNB2 ZNF544

Column: 12920_2020_777_MOESM8_ESM.xlsx-IDC_HotNet2_SNV_input-Unnamed_332
Genes (11): PPEF1 LAMA2 OR1S2 PLAAT5 POLK CCNE2 GANAB PCDHA11 PTEN ABCA13 PLCB1

Column: 12920_2020_777_MOESM8_ESM.xlsx-IDC_HotNet2_SNV_input-Unnamed_333
Genes (11): AP3B1 MTA2 KIF11 ZNF117 NOL4L LY6D PCDHA11 SLC9A7 POLA2 MAP3K5 EHBP1L1

Column: 12920_2020_777_MOESM8_ESM.xlsx-IDC_HotNet2_SNV_input-Unnamed_334
Genes (11): ANO1 CCDC28A SERINC5 USP11 PCDHGB6 TYW1 RBM20 TGM2 PLEC SPTBN2 ARAP1

Column: 12920_2020_777_MOESM8_ESM.xlsx-IDC_HotNet2_SNV_input-Unnamed_335
Genes (11): BAZ1B ARHGAP40 SLC36A2 NUMA1 TIMM17B RAB38 MSH3 UNC93B1 SNX9 CPSF1 TUBGCP2

Column: 12920_2020_777_MOESM8_ESM.xlsx-IDC_HotNet2_SNV_input-Unnamed_336
Genes (11): TULP4 ATG16L2 ADGRV1 HUWE1 BAZ1B FREM1 FAT3 MYBL2 MUC2 INPPL1 LARP1

Column: 12920_2020_777_MOESM8_ESM.xlsx-IDC_HotNet2_SNV_input-Unnamed_337
Genes (11): TMEM126A RSPH3 TTPAL ZNF711 NEU3 BRSK2 GTF2I ADGRV1 NOL6 IL12B MMP10

Column: 12920_2020_777_MOESM8_ESM.xlsx-IDC_HotNet2_SNV_input-Unnamed_338
Genes (11): APOA5 TNNT3 GTF2IRD2 INTS4 RECK CWF19L2 ADGRV1 KCNB1 RSPH3 ADRA1B MORF4L2

Column: 12920_2020_777_MOESM8_ESM.xlsx-IDC_HotNet2_SNV_input-Unnamed_339
Genes (11): INTS4 CCIN CWF19L2 POM121C NSD1 WDR27 COL4A6 KIAA0825 ADRM1 PHLDB1 CNGA4

Column: 12920_2020_777_MOESM8_ESM.xlsx-IDC_HotNet2_SNV_input-Unnamed_340
Genes (11): GNE DSCAML1 PICALM RAB24 COL4A5 FZD1 PRDM15 PHLDB1 MICALL2 TRIM3 PPIP5K2

Column: 12920_2020_777_MOESM8_ESM.xlsx-IDC_HotNet2_SNV_input-Unnamed_341
Genes (11): ANKRD49 PKNOX1 DCHS1 SAMD9 DPAGT1 DOCK11 MAD1L1 MAML1 APC CLSTN3 ZBTB5

Column: 12920_2020_777_MOESM8_ESM.xlsx-IDC_HotNet2_SNV_input-Unnamed_342
Genes (10): HINFP SDK1 SAMD9 CD163L1 MCM3AP FEM1C RHOXF2B ATM SQSTM1 NAV2

Column: 12920_2020_777_MOESM8_ESM.xlsx-IDC_HotNet2_SNV_input-Unnamed_343
Genes (11): ZCWPW1 FTMT A2ML1 TRIM29 DCDC1 TBC1D9B GRIA3 SDK1 PGM5 BCR ARHGEF12

Column: 12920_2020_777_MOESM8_ESM.xlsx-IDC_HotNet2_SNV_input-Unnamed_344
Genes (11): HS6ST2 HIPK3 COL28A1 TBC1D9B GDA AGFG2 TRIM29 SLC12A2 VWA5A AP1B1 A2ML1

Column: 12920_2020_777_MOESM8_ESM.xlsx-IDC_HotNet2_SNV_input-Unnamed_345
Genes (11): ANKHD1 GIGYF1 TOMM7 APLP2 ZFP62 FAM111A RTL8A VPS13A A2ML1 UBASH3B DEPDC5

Column: 12920_2020_777_MOESM8_ESM.xlsx-IDC_HotNet2_SNV_input-Unnamed_346
Genes (11): OLR1 UBQLN1 BTNL3 PCDHA8 LDOC1 ACHE HNRNPA2B1 PRDM10 DTX4 NCAPD3 HMGXB4

Column: 12920_2020_777_MOESM8_ESM.xlsx-IDC_HotNet2_SNV_input-Unnamed_347
Genes (11): APLP2 PLOD3 OR4D10 ETV6 MCM5 PCDHA10 TUBB2A NSDHL AGTPBP1 JAZF1 AKAP3

Column: 12920_2020_777_MOESM8_ESM.xlsx-IDC_HotNet2_SNV_input-Unnamed_348
Genes (11): CARD10 DDX47 TNFRSF1A MPP1 RNF20 EDN1 NTM CREB5 ATXN7L1 PCDHGC4 PYGM

Column: 12920_2020_777_MOESM8_ESM.xlsx-IDC_HotNet2_SNV_input-Unnamed_349
Genes (10): TNFRSF1A FCHSD1 IGSF9B CREB5 CARD10 EPS8 GRIN3A PACS1 IRF5 ALDH5A1

Column: 12920_2020_777_MOESM8_ESM.xlsx-IDC_HotNet2_SNV_input-Unnamed_350
Genes (10): SLC35B4 GHRHR CDC42EP1 ACY3 SVEP1 PCDH1 ACRBP GLB1L2 ERGIC2 H2BC3

Column: 12920_2020_777_MOESM8_ESM.xlsx-IDC_HotNet2_SNV_input-Unnamed_351
Genes (10): LRP5 DDX11 TRIM24 EEPD1 SLC6A13 C9orf43 ARHGAP26 GALR3 FAM90A1 H2AC8

Column: 12920_2020_777_MOESM8_ESM.xlsx-IDC_HotNet2_SNV_input-Unnamed_352
Genes (10): LRTM2 AEBP1 DENND5B CLEC4D BTN2A2 MRE11 ADRB2 BRINP1 CBX7 ZC3HAV1

Column: 12920_2020_777_MOESM8_ESM.xlsx-IDC_HotNet2_SNV_input-Unnamed_353
Genes (10): DENND1A TAS2R41 SREBF2 CACNA1C DYNC2H1 ZNF300 AEBP1 KLRD1 H2AC13 PPHLN1

Column: 12920_2020_777_MOESM8_ESM.xlsx-IDC_HotNet2_SNV_input-Unnamed_354
Genes (10): SAMM50 CWF19L2 RARRES2 TAS2R8 GCK GOLGA1 H2AC17 SLC36A2 FKBP4 CCNT1

Column: 12920_2020_777_MOESM8_ESM.xlsx-IDC_HotNet2_SNV_input-Unnamed_355
Genes (10): ITFG2 KMT2D ATP10B OGDH ASIC3 EXOSC2 CA5B CDKN1B NCAM1 SCAND3

Column: 12920_2020_777_MOESM8_ESM.xlsx-IDC_HotNet2_SNV_input-Unnamed_356
Genes (10): BUD13 NTNG2 TRIM26 TENM2 NACAD CSRNP2 FOXM1 SH3KBP1 DERA GALNTL5

Column: 12920_2020_777_MOESM8_ESM.xlsx-IDC_HotNet2_SNV_input-Unnamed_357
Genes (9): NACAD TRIM39 PIK3C2G POLA1 APOA1 DPP6 ADAMTS13 CRACR2A SCN8A

Column: 12920_2020_777_MOESM8_ESM.xlsx-IDC_HotNet2_SNV_input-Unnamed_358
Genes (10): ATP5MC2 ABCG4 FAF2 PDE3A NOTCH1 MCPH1 ABCF1 SLC35A2 ATN1 FASTKD4

Column: 12920_2020_777_MOESM8_ESM.xlsx-IDC_HotNet2_SNV_input-Unnamed_359
Genes (10): GRK6 ENTPD8 DDX23 OLR1 DHX16 OR10A7 ZNF202 MFHAS1 DDC SMC1A

Column: 12920_2020_777_MOESM8_ESM.xlsx-IDC_HotNet2_SNV_input-Unnamed_360
Genes (10): MDC1 SMARCD1 DLC1 SLC6A5 FAM193B AUTS2 AR ACRV1 OR6C76 ABCC9

Column: 12920_2020_777_MOESM8_ESM.xlsx-IDC_HotNet2_SNV_input-Unnamed_361
Genes (10): SOX5 PCM1 MDC1 NCAPD3 FANCF HOXC5 TRIM74 PMEL CXCR3 PHYKPL

Column: 12920_2020_777_MOESM8_ESM.xlsx-IDC_HotNet2_SNV_input-Unnamed_362
Genes (10): KCNA6 SLC39A5 SMARCC2 BTNL9 TRIM50 KIAA1210 PIWIL2 MED21 POU5F1 MADD

Column: 12920_2020_777_MOESM8_ESM.xlsx-IDC_HotNet2_SNV_input-Unnamed_363
Genes (10): NAB2 KIAA1210 SMARCC2 KIAA0319 NUP160 KIF21A MSH5 KCNA6 TMEM270 CCAR2

Column: 12920_2020_777_MOESM8_ESM.xlsx-IDC_HotNet2_SNV_input-Unnamed_364
Genes (10): AVIL WHR1 SSC4D IFFO1 RND1 ZSCAN31 RHOBTB2 KIAA1210 OR4B1 NAB2

Column: 12920_2020_777_MOESM8_ESM.xlsx-IDC_HotNet2_SNV_input-Unnamed_365
Genes (10): OR4B1 PCLO STAT6 LRIG3 ZSCAN12 KIAA1210 NOTCH4 GPD1 NOP2 RHOBTB2

Column: 12920_2020_777_MOESM8_ESM.xlsx-IDC_HotNet2_SNV_input-Unnamed_366
Genes (10): SCAND3 STAT6 ACRBP GPD1 PBK OR5B12 MAMLD1 HELB SEMA3A NOTCH4

Column: 12920_2020_777_MOESM8_ESM.xlsx-IDC_HotNet2_SNV_input-Unnamed_367
Genes (10): OTOGL TAF6 TRIM27 PDZD4 ITPR3 HMBOX1 NECAP1 COX14 MS4A2 CAND1

Column: 12920_2020_777_MOESM8_ESM.xlsx-IDC_HotNet2_SNV_input-Unnamed_368
Genes (10): IER3 TMEM52B IP6K3 PDZD4 FADS2 RAB3IP PILRB METTL25 ITGB7 UNC5D

Column: 12920_2020_777_MOESM8_ESM.xlsx-IDC_HotNet2_SNV_input-Unnamed_369
Genes (10): IRAK1 TMCC3 GOT1L1 FKBP5 PILRA PPP1R1A PLEKHG7 TSPAN11 EML3 VWA7

Column: 12920_2020_777_MOESM8_ESM.xlsx-IDC_HotNet2_SNV_input-Unnamed_370
Genes (10): LTA4H SLC10A3 TBC1D22B OR6C76 EEA1 H3-5 DDHD2 BRPF3 FBXO24 TRMT112

Column: 12920_2020_777_MOESM8_ESM.xlsx-IDC_HotNet2_SNV_input-Unnamed_371
Genes (10): APAF1 TFR2 STAB2 SLC10A3 CMTR1 NRXN2 TBC1D22B PLXNC1 ALG10 FGFR1

Column: 12920_2020_777_MOESM8_ESM.xlsx-IDC_HotNet2_SNV_input-Unnamed_372
Genes (10): MDGA1 HAL NAALADL1 SLC10A3 ZAN SCYL2 RFX4 DNAH8 POLB PRICKLE1

Column: 12920_2020_777_MOESM8_ESM.xlsx-IDC_HotNet2_SNV_input-Unnamed_373
Genes (9): TDG MUC12 CCNT1 THAP1 SF3B2 NR1H4 KCNK16 MDGA1 SSH1

Column: 12920_2020_777_MOESM8_ESM.xlsx-IDC_HotNet2_SNV_input-Unnamed_374
Genes (9): HCFC2 UBR2 ATP2A2 TXNRD1 FAM186A LRFN2 PRKDC PACS1 MUC17

Column: 12920_2020_777_MOESM8_ESM.xlsx-IDC_HotNet2_SNV_input-Unnamed_375
Genes (9): USP49 KRT6A WASHC4 TPCN1 UBE3B UBR2 DNAJC5B MYL10 KLC2

Column: 12920_2020_777_MOESM8_ESM.xlsx-IDC_HotNet2_SNV_input-Unnamed_376
Genes (9): NRCAM BICRAL SLC29A2 TTBK1 KRT2 WSCD2 GCN1 TRPA1 ATXN2

Column: 12920_2020_777_MOESM8_ESM.xlsx-IDC_HotNet2_SNV_input-Unnamed_377
Genes (9): ZFHX4 KLHDC3 RBM4 GCN1 KRT18 SLC22A7 ALKBH2 NAA25 AASS

Column: 12920_2020_777_MOESM8_ESM.xlsx-IDC_HotNet2_SNV_input-Unnamed_378
Genes (9): PODXL RBM4 VIRMA TESPA1 KLHDC3 CLIP1 ABCC10 ALKBH2 TRAFD1

Column: 12920_2020_777_MOESM8_ESM.xlsx-IDC_HotNet2_SNV_input-Unnamed_379
Genes (9): MYL6B TJAP1 TMEM63B EP400 PC PLXNA4 DRC10 RAD9B INTS8

Column: 12920_2020_777_MOESM8_ESM.xlsx-IDC_HotNet2_SNV_input-Unnamed_380
Genes (9): ATP8A2 CRISP1 KIAA1549 CDK2AP2 NOS1 CLIP1 INTS8 NABP2 CDC5L

Column: 12920_2020_777_MOESM8_ESM.xlsx-IDC_HotNet2_SNV_input-Unnamed_381
Genes (9): TRPV6 TIMELESS PIWIL1 PKHD1 PTDSS1 TDRD6 B3GLCT BRCA2 KMT5B

Column: 12920_2020_777_MOESM8_ESM.xlsx-IDC_HotNet2_SNV_input-Unnamed_382
Genes (9): EP400 KLHL31 NBEA SOFU1 SPAG1 PKHD1 DCLK1 LRP1 INPPL1

Column: 12920_2020_777_MOESM8_ESM.xlsx-IDC_HotNet2_SNV_input-Unnamed_383
Genes (9): EMC2 C2CD3 KIAA1586 LRP1 ALG5 LGSN PIP NAA16 RNF6

Column: 12920_2020_777_MOESM8_ESM.xlsx-IDC_HotNet2_SNV_input-Unnamed_384
Genes (9): ADGRB3 FREM2 SPART CNTNAP2 CSMD3 AKAP11 DPY19L2 C2CD3 COL9A1

Column: 12920_2020_777_MOESM8_ESM.xlsx-IDC_HotNet2_SNV_input-Unnamed_385
Genes (9): EXT1 COL19A1 SLC4A2 KICS2 LRRC63 DDX43 VWA8 DGKH UVRAG

Column: 12920_2020_777_MOESM8_ESM.xlsx-IDC_HotNet2_SNV_input-Unnamed_386
Genes (9): RAP1B ENTPD2 DNAJB6 CLDN10 PCF11 EXT1 AKAP11 PHIP COL19A1

Column: 12920_2020_777_MOESM8_ESM.xlsx-IDC_HotNet2_SNV_input-Unnamed_387
Genes (9): FAM135A FZD4 PLXNC1 MED4 FAM91A1 NELFB GJB7 SLC35G5 TUBGCP3

Column: 12920_2020_777_MOESM8_ESM.xlsx-IDC_HotNet2_SNV_input-Unnamed_388
Genes (9): PSMB5 INTS9 PNISR BLTP3B ATP7B DIP2C HTR1B WDFY2 CHORDC1

Column: 12920_2020_777_MOESM8_ESM.xlsx-IDC_HotNet2_SNV_input-Unnamed_389
Genes (9): KIF13B IBTK PCDH9 NFYB TASOR2 MYH7 KLF5 FAT3 USP45

Column: 12920_2020_777_MOESM8_ESM.xlsx-IDC_HotNet2_SNV_input-Unnamed_390
Genes (9): UCHL3 FAT3 NFYB TASOR2 SYNCRIP MCHR2 ASPH HECTD1 SLC15A1

Column: 12920_2020_777_MOESM8_ESM.xlsx-IDC_HotNet2_SNV_input-Unnamed_391
Genes (9): FGF14 TXNRD1 PREP EXPH5 USP6NL NPAS3 PREX2 FARP1 SYNCRIP

Column: 12920_2020_777_MOESM8_ESM.xlsx-IDC_HotNet2_SNV_input-Unnamed_392
Genes (9): DNAAF2 MCM10 GRK1 TIMM8B MED13L SLC16A10 CFAP206 ING1 IMPA1

Column: 12920_2020_777_MOESM8_ESM.xlsx-IDC_HotNet2_SNV_input-Unnamed_393
Genes (9): NDRG2 NID2 MDN1 REV3L GCN1 ARHGEF7 SIDT2 DCAF4L2 MINDY3

Column: 12920_2020_777_MOESM8_ESM.xlsx-IDC_HotNet2_SNV_input-Unnamed_394
Genes (8): FXYD6-FXYD2 TXNDC16 CALB1 MORN3 ACIN1 CCN6 ANKRD26 MDN1

Column: 12920_2020_777_MOESM8_ESM.xlsx-IDC_HotNet2_SNV_input-Unnamed_395
Genes (9): GRIK2 DHRS4L2 COL10A1 ARID4A OTUD6B ABCB9 NLRX1 CUL2 ACIN1

Column: 12920_2020_777_MOESM8_ESM.xlsx-IDC_HotNet2_SNV_input-Unnamed_396
Genes (9): TMEM132C PSME1 RNF31 ROBO3 ERCC6 SYBU SYNE2 PDSS2 SLC35F1

Column: 12920_2020_777_MOESM8_ESM.xlsx-IDC_HotNet2_SNV_input-Unnamed_397
Genes (8): STRN3 IQSEC3 AREL1 TSSK4 SEC63 NCOA7 TMEM132D KLHL38

Column: 12920_2020_777_MOESM8_ESM.xlsx-IDC_HotNet2_SNV_input-Unnamed_398
Genes (8): TG HEATR5A RNF146 YLPM1 FZD10 SNX3 KDM5A PRKG1

Column: 12920_2020_777_MOESM8_ESM.xlsx-IDC_HotNet2_SNV_input-Unnamed_399
Genes (9): HEATR5A RNF146 ALKBH1 PZP PRORP SFSWAP TRAPPC9 SMPD2 FAM13C

Column: 12920_2020_777_MOESM8_ESM.xlsx-IDC_HotNet2_SNV_input-Unnamed_400
Genes (8): AGO2 EP400 CALHM5 MANSC1 ANK3 TAAR2 EML5 AKAP6

Column: 12920_2020_777_MOESM8_ESM.xlsx-IDC_HotNet2_SNV_input-Unnamed_401
Genes (9): PCNX4 GFUS SETD3 BCAT1 FBXO33 XPO4 RSPH4A ARFGEF3 ANK3

Column: 12920_2020_777_MOESM8_ESM.xlsx-IDC_HotNet2_SNV_input-Unnamed_402
Genes (9): ANK3 ITPR2 GFUS MTHFD1 SACS DCBLD1 WDHD1 PLEKHG1 HSP90AA1

Column: 12920_2020_777_MOESM8_ESM.xlsx-IDC_HotNet2_SNV_input-Unnamed_403
Genes (9): PARP4 ACOT4 MAPK1IP1L TRAF3 SLC38A2 RUFY2 SERINC1 SCRIB ARID1B

Column: 12920_2020_777_MOESM8_ESM.xlsx-IDC_HotNet2_SNV_input-Unnamed_404
Genes (9): MLH3 GRINA SYNJ2 GPR12 STOX1 KCNH5 L3MBTL3 KMT2D GJD2

Column: 12920_2020_777_MOESM8_ESM.xlsx-IDC_HotNet2_SNV_input-Unnamed_405
Genes (9): FMNL3 MAF1 AHI1 QKI SERTM1 TBATA EIF2S1 EIF2AK4 NDUFB1

Column: 12920_2020_777_MOESM8_ESM.xlsx-IDC_HotNet2_SNV_input-Unnamed_406
Genes (9): NUSAP1 DCAF5 PEX3 OR10A7 YY1 KCNMA1 TRIM14 MICALL2 MROH1

Column: 12920_2020_777_MOESM8_ESM.xlsx-IDC_HotNet2_SNV_input-Unnamed_407
Genes (9): CPSF1 SLC8A3 ELFN1 PGAP4 UTRN ZNF106 TIMELESS KCNMA1 PPP2R5C

Column: 12920_2020_777_MOESM8_ESM.xlsx-IDC_HotNet2_SNV_input-Unnamed_408
Genes (9): LRP1 UBR1 ACTL7A FBXL18 TECPR2 POLR3A LTBP2 TONSL TULP4

Column: 12920_2020_777_MOESM8_ESM.xlsx-IDC_HotNet2_SNV_input-Unnamed_409
Genes (9): PTPN3 KIFC2 THSD7A TGM7 OTOGL TMEM181 ANGEL1 TECPR2 PTEN

Column: 12920_2020_777_MOESM8_ESM.xlsx-IDC_HotNet2_SNV_input-Unnamed_410
Genes (8): MEOX2 PPFIA2 KIF20B FNDC1 TRMT61A WDR76 WDR37 HSDL2

Column: 12920_2020_777_MOESM8_ESM.xlsx-IDC_HotNet2_SNV_input-Unnamed_411
Genes (9): MAS1 USP8 HOXA5 CCDC88C FKBP15 PITRM1 EEA1 KLC1 TBC1D12

Column: 12920_2020_777_MOESM8_ESM.xlsx-IDC_HotNet2_SNV_input-Unnamed_412
Genes (9): AMDHD1 COX15 FBH1 PLEKHA8 PAPPA TRPM7 LPA AHNAK2 CATSPERB

Column: 12920_2020_777_MOESM8_ESM.xlsx-IDC_HotNet2_SNV_input-Unnamed_413
Genes (9): HAL WDR72 PFKFB3 AQR EML1 LPA TLR4 GHRHR ABCC2

Column: 12920_2020_777_MOESM8_ESM.xlsx-IDC_HotNet2_SNV_input-Unnamed_414
Genes (9): APAF1 WDR25 TSLIG3B DPY19L1 DNAAF4 BRINP1 MAP3K4 PPRC1 GATA3

Column: 12920_2020_777_MOESM8_ESM.xlsx-IDC_HotNet2_SNV_input-Unnamed_415
Genes (9): PRTG EIF2AK4 PPP2R5C ANO4 GARNL3 CDK13 QKI AS3MT SEC61A2

Column: 12920_2020_777_MOESM8_ESM.xlsx-IDC_HotNet2_SNV_input-Unnamed_416
Genes (9): MCM10 CDC42BPB UTP20 DDX31 QKI CFAP58 TMED4 BNIP2 INO80

Column: 12920_2020_777_MOESM8_ESM.xlsx-IDC_HotNet2_SNV_input-Unnamed_417
Genes (9): IQCE GTF3C5 ITGA8 WASHC4 BAHD1 MGA SHOC2 UPP1 TLN2

Column: 12920_2020_777_MOESM8_ESM.xlsx-IDC_HotNet2_SNV_input-Unnamed_418
Genes (9): STARD9 UBE3B EIF2AK1 PMPCA ABCA13 SLC39A12 TPM1 RPAP1 TCF7L2

Column: 12920_2020_777_MOESM8_ESM.xlsx-IDC_HotNet2_SNV_input-Unnamed_419
Genes (9): CCDC183 PPTC7 PIAS1 BAZ1B HSPA12A TMEM62 PLXDC2 MAPKBP1 AGMO

Column: 12920_2020_777_MOESM8_ESM.xlsx-IDC_HotNet2_SNV_input-Unnamed_420
Genes (9): IKZF5 HVCN1 UACA SPG11 TAX1BP1 SVIL HAUS2 DOCK9 CLDN4

Column: 12920_2020_777_MOESM8_ESM.xlsx-IDC_HotNet2_SNV_input-Unnamed_421
Genes (9): EPB42 CPXM2 HEXA ITPRID1 ATXN2 ATOSA ELN ZNF438 TEX30

Column: 12920_2020_777_MOESM8_ESM.xlsx-IDC_HotNet2_SNV_input-Unnamed_422
Genes (9): CSPG4 P2RX4 GTF2IRD2 POGLUT2 TP53BP1 BCCIP SLTM PARD3 PPP1R17

Column: 12920_2020_777_MOESM8_ESM.xlsx-IDC_HotNet2_SNV_input-Unnamed_423
Genes (9): RET HNRNPC ANAPC5 KBTBD2 DTX2 LRRC27 IDH2 ZWILCH DUOXA1

Column: 12920_2020_777_MOESM8_ESM.xlsx-IDC_HotNet2_SNV_input-Unnamed_424
Genes (9): ELAPOR2 RBP3 LEO1 CHD8 KNDC1 LCTL HCAR2 RALA MEF2A

Column: 12920_2020_777_MOESM8_ESM.xlsx-IDC_HotNet2_SNV_input-Unnamed_425
Genes (9): WDFY4 TNS3 ABCB4 TOX4 MPHOSPH9 PGGHG CGNL1 RAB11FIP3 SKOR1

Column: 12920_2020_777_MOESM8_ESM.xlsx-IDC_HotNet2_SNV_input-Unnamed_426
Genes (9): AP2A2 ARID3B CORO2B ACIN1 RHOT2 WDFY4 CCDC92 ABCB4 PKD1L1

Column: 12920_2020_777_MOESM8_ESM.xlsx-IDC_HotNet2_SNV_input-Unnamed_427
Genes (9): CLK3 LMAN1L TPSB2 EP400 THTPA RRM1 CFAP69 FAM170B CCT6A

Column: 12920_2020_777_MOESM8_ESM.xlsx-IDC_HotNet2_SNV_input-Unnamed_428
Genes (9): LIMK1 SLC16A9 POLE TBL3 RRM1 PEX1 LMAN1L FAM219B THTPA

Column: 12920_2020_777_MOESM8_ESM.xlsx-IDC_HotNet2_SNV_input-Unnamed_429
Genes (9): PRSS27 PGAM5 PALD1 SIN3A OR2AG1 JPH4 TECPR1 CD36 RCN2

Column: 12920_2020_777_MOESM8_ESM.xlsx-IDC_HotNet2_SNV_input-Unnamed_430
Genes (9): ERCC4 PSPC1 HGF UNC5B RCN2 ZNF394 NLRP14 PRPF39 HMG20A

Column: 12920_2020_777_MOESM8_ESM.xlsx-IDC_HotNet2_SNV_input-Unnamed_431
Genes (9): SACS IREB2 AKAP13 NOMO1 SCUBE2 AGFG2 SPOCK2 KRIT1 DAAM1

Column: 12920_2020_777_MOESM8_ESM.xlsx-IDC_HotNet2_SNV_input-Unnamed_432
Genes (9): ZAN AGBL1 MICAL2 DAAM1 ANKIB1 NUDT13 ALDH1A3 MIPEP PALB2

Column: 12920_2020_777_MOESM8_ESM.xlsx-IDC_HotNet2_SNV_input-Unnamed_433
Genes (9): HIF1A AGBL1 C11orf58 MPG NBEA MSS51 RBBP6 CASD1 LRRC17

Column: 12920_2020_777_MOESM8_ESM.xlsx-IDC_HotNet2_SNV_input-Unnamed_434
Genes (9): IGF1R BUD31 KATNIP ELF1 KMT2E MRGPRX1 USP54 STUB1 SYNE2

Column: 12920_2020_777_MOESM8_ESM.xlsx-IDC_HotNet2_SNV_input-Unnamed_435
Genes (9): SRPK2 MAPK8IP3 ESR2 ZDHHC13 EPHB4 VWA8 XPO6 SYNM ZSWIM8

Column: 12920_2020_777_MOESM8_ESM.xlsx-IDC_HotNet2_SNV_input-Unnamed_436
Genes (9): HSPA2 KAT6B MEFV ENOX1 NAPEPLD E2F8 CLEC16A HBP1 SRCAP

Column: 12920_2020_777_MOESM8_ESM.xlsx-IDC_HotNet2_SNV_input-Unnamed_437
Genes (9): ZMIZ1 SNX29 SLC26A4 COQ6 CFAP119 FSHB RELN GPALPP1 MEFV

Column: 12920_2020_777_MOESM8_ESM.xlsx-IDC_HotNet2_SNV_input-Unnamed_438
Genes (9): MLH3 CORO7-PAM16 CSTF3 TLL2 RNF40 RB1 TMC5 PRKAR2B ST7

Column: 12920_2020_777_MOESM8_ESM.xlsx-IDC_HotNet2_SNV_input-Unnamed_439
Genes (9): UQCRC2 CFTR GPR22 CSTF3 ANKRD2 RCBTB2 GLYR1 SETD1A SPATA7

Column: 12920_2020_777_MOESM8_ESM.xlsx-IDC_HotNet2_SNV_input-Unnamed_440
Genes (9): PPL ENTPD7 FNDC3A FEZF1 STX4 HS3ST4 SERPINA11 GPR22 API5

Column: 12920_2020_777_MOESM8_ESM.xlsx-IDC_HotNet2_SNV_input-Unnamed_441
Genes (9): MRTFB IL4R CAB39L EXT2 NDUFB8 ZNF800 ABCC12 MET HHIPL1

Column: 12920_2020_777_MOESM8_ESM.xlsx-IDC_HotNet2_SNV_input-Unnamed_442
Genes (9): DACH1 FIMP1 LRRC4 ATG13 BFAR MT4 POLL ASZ1 DYNC1H1

Column: 12920_2020_777_MOESM8_ESM.xlsx-IDC_HotNet2_SNV_input-Unnamed_443
Genes (9): GARIN1A ZNF800 INF2 SYT17 CKAP5 MT1G MYCBP2 NETO2 CYP17A1

Column: 12920_2020_777_MOESM8_ESM.xlsx-IDC_HotNet2_SNV_input-Unnamed_444
Genes (9): AGBL2 TERB1 AHNAK2 VTI1A FLNC SCEL APOBR OPN1SW MMP2

Column: 12920_2020_777_MOESM8_ESM.xlsx-IDC_HotNet2_SNV_input-Unnamed_445
Genes (9): BRF1 SGF29 FLNC GPR180 BTBD16 E2F4 TNPO3 NLRC5 OR4A15

Column: 12920_2020_777_MOESM8_ESM.xlsx-IDC_HotNet2_SNV_input-Unnamed_446
Genes (9): DMBT1 OR4C6 ZNF48 AARS1 TNPO3 PODXL SLC38A7 FARP1 HERC2

Column: 12920_2020_777_MOESM8_ESM.xlsx-IDC_HotNet2_SNV_input-Unnamed_447
Genes (9): NFAT5 CNOT4 CHST15 DOCK9 RFWD3 APBA2 P2RX3 CEP41 PRR14

Column: 12920_2020_777_MOESM8_ESM.xlsx-IDC_HotNet2_SNV_input-Unnamed_448
Genes (9): GPR183 CNTNAP2 FAN1 MLYCD DOCK1 PHKB OR2F1 WWP2 BTBD18

Column: 12920_2020_777_MOESM8_ESM.xlsx-IDC_HotNet2_SNV_input-Unnamed_449
Genes (9): MYO16 MBTPS1 LTK MNX1 SLC15A3 PDIA4 CHD9 PMFBP1 SCGB1C1

Column: 12920_2020_777_MOESM8_ESM.xlsx-IDC_HotNet2_SNV_input-Unnamed_450
Genes (9): TAF1C SDR42E1 PHRF1 CPSF7 GIMAP5 UBE3C TFDP1 STARD9 RRAD

Column: 12920_2020_777_MOESM8_ESM.xlsx-IDC_HotNet2_SNV_input-Unnamed_451
Genes (9): OR11G2 HSD17B2 INCENP COTL1 SLC9A5 CDHR5 RP1L1 TTBK2 SLC4A2

Column: 12920_2020_777_MOESM8_ESM.xlsx-IDC_HotNet2_SNV_input-Unnamed_452
Genes (9): C8orf74 AHNAK RBM33 FANCA RANBP10 TEP1 ZCCHC14 TGM7 SLC25A22

Column: 12920_2020_777_MOESM8_ESM.xlsx-IDC_HotNet2_SNV_input-Unnamed_453
Genes (9): IRF8 PIWIL2 SEMA6D TSR1 DYNC2I1 ZC3H18 MUC6 AHNAK OR6S1

Column: 12920_2020_777_MOESM8_ESM.xlsx-IDC_HotNet2_SNV_input-Unnamed_454
Genes (9): MTA2 MUC2 ZMYND15 RNASE7 SPG7 STC1 GALK2 WDR81 MCPH1

Column: 12920_2020_777_MOESM8_ESM.xlsx-IDC_HotNet2_SNV_input-Unnamed_455
Genes (9): MUC2 ZFP3 AP4E1 TP53 OXA1L PPP1R3B PELP1 PTK2B FKBP2

Column: 12920_2020_777_MOESM8_ESM.xlsx-IDC_HotNet2_SNV_input-Unnamed_456
Genes (9): SCARA5 PER1 TNKS RNF167 MUC2 NUP88 TLN2 EMC9 FKBP2

Column: 12920_2020_777_MOESM8_ESM.xlsx-IDC_HotNet2_SNV_input-Unnamed_457
Genes (9): SAT2 CD276 INS-IGF2 ERLIN2 TGM1 SOX7 USP6 PLCB3 PER1

Column: 12920_2020_777_MOESM8_ESM.xlsx-IDC_HotNet2_SNV_input-Unnamed_458
Genes (9): ZNF592 NAALADL1 NYNRIN WRAP53 PER1 BAG4 MAP2K4 SLC67A1 DLC1

Column: 12920_2020_777_MOESM8_ESM.xlsx-IDC_HotNet2_SNV_input-Unnamed_459
Genes (9): MYH1 KAT6A NCOR1 AGBL1 PER1 NAT1 CARS1 CAPN1 PPP2R3C

Column: 12920_2020_777_MOESM8_ESM.xlsx-IDC_HotNet2_SNV_input-Unnamed_460
Genes (9): PDIA2 MYH10 TVP23C SCYL1 SYT16 OR51S1 RAI1 LZTS1 SLC20A2

Column: 12920_2020_777_MOESM8_ESM.xlsx-IDC_HotNet2_SNV_input-Unnamed_461
Genes (7): MYH3 SMPD1 GFRA2 SPIDR MAP3K9 WDR90 AP5B1

Column: 12920_2020_777_MOESM8_ESM.xlsx-IDC_HotNet2_SNV_input-Unnamed_462
Genes (9): PROX2 DNHD1 TRAF4 TEDC2 FLII TATDN1 UNC5D CPD FAM110B

Column: 12920_2020_777_MOESM8_ESM.xlsx-IDC_HotNet2_SNV_input-Unnamed_463
Genes (9): PRPSAP2 NUDCD1 TRAF4 TUB ASAP1 NLRC3 CCL15 PPP4R3A RAB11FIP1

Column: 12920_2020_777_MOESM8_ESM.xlsx-IDC_HotNet2_SNV_input-Unnamed_464
Genes (9): SLX4 ZFAT RP1 ALDH3A2 LGMN KCNV1 ATAD5 SCUBE2 PLEKHH3

Column: 12920_2020_777_MOESM8_ESM.xlsx-IDC_HotNet2_SNV_input-Unnamed_465
Genes (9): ITPK1 AGO2 CLEC16A ANXA13 CSPP1 TEFM USP22 LYVE1 HDAC5

Column: 12920_2020_777_MOESM8_ESM.xlsx-IDC_HotNet2_SNV_input-Unnamed_466
Genes (9): FER1L6 UNC79 TTLL6 TXNDC11 SLCO5A1 PTK2 USP22 PARVA CCL2

Column: 12920_2020_777_MOESM8_ESM.xlsx-IDC_HotNet2_SNV_input-Unnamed_467
Genes (9): SLC45A4 NAV2 SCRIB LACTB2 VTN ACACA MYH11 SERPINA5 INTS2

Column: 12920_2020_777_MOESM8_ESM.xlsx-IDC_HotNet2_SNV_input-Unnamed_468
Genes (9): NELL1 SCRIB PLEC NOMO2 ZFHX4 TANC2 CLMN RPL23 SPAG5

Column: 12920_2020_777_MOESM8_ESM.xlsx-IDC_HotNet2_SNV_input-Unnamed_469
Genes (9): CDK12 PLEC FBXL6 LRRC37A3 DYNC1H1 SYT17 VPS13B PDHX NEK8

Column: 12920_2020_777_MOESM8_ESM.xlsx-IDC_HotNet2_SNV_input-Unnamed_470
Genes (9): TONSL C17orf75 CDC42BPB KRTAP4-6 FBXL6 COG1 ZKSCAN2 UBR5 ACCSL

Column: 12920_2020_777_MOESM8_ESM.xlsx-IDC_HotNet2_SNV_input-Unnamed_471
Genes (9): ZNF34 KATNIP TTYH2 LRRC24 AMBRA1 P3H4 AZIN1 KLC1 ERBB2

Column: 12920_2020_777_MOESM8_ESM.xlsx-IDC_HotNet2_SNV_input-Unnamed_472
Genes (9): DOCK8 AHNAK2 ZNF34 LRP4 SH2B1 RIMS2 CNTNAP1 TNS4 HID1

Column: 12920_2020_777_MOESM8_ESM.xlsx-IDC_HotNet2_SNV_input-Unnamed_473
Genes (9): RLN2 TNRC6C FNBP4 ARMC5 SMARCE1 DCSTAMP ZNF16 PPY BRF1

Column: 12920_2020_777_MOESM8_ESM.xlsx-IDC_HotNet2_SNV_input-Unnamed_474
Genes (9): KRT36 PACS2 FTO DNAH17 GLDC KDM4C OXR1 NAGS OR8U3

Column: 12920_2020_777_MOESM8_ESM.xlsx-IDC_HotNet2_SNV_input-Unnamed_475
Genes (8): RNF213 MPDZ NLRC5 TMEM74 FREM1 OR10Q1 NKIRAS2 KANSL1

Column: 12920_2020_777_MOESM8_ESM.xlsx-IDC_HotNet2_SNV_input-Unnamed_476
Genes (9): MPDZ OR5B21 CNOT1 MPP3 KPNB1 SYBU FREM1 RNF213 OTUD7A

Column: 12920_2020_777_MOESM8_ESM.xlsx-IDC_HotNet2_SNV_input-Unnamed_477
Genes (9): RYR3 PFKP CNTLN CNOT1 MYCBPAP LMTK1 FOCAD FZD2 PGA3

Column: 12920_2020_777_MOESM8_ESM.xlsx-IDC_HotNet2_SNV_input-Unnamed_478
Genes (9): RYR3 NFAT5 TASOR2 FOCAD MTCL1 PGA5 SCRN2 PFKP CACNA1G

Column: 12920_2020_777_MOESM8_ESM.xlsx-IDC_HotNet2_SNV_input-Unnamed_479
Genes (9): WWP2 CTAGE1 SAMD14 ITIH2 AKR1C1 USP32 AHNAK SPRED1 IFNA7

Column: 12920_2020_777_MOESM8_ESM.xlsx-IDC_HotNet2_SNV_input-Unnamed_480
Genes (9): SMG8 INO80 MED13 MTA2 ZNF521 GATA3 ASB13 PLAA IL34

Column: 12920_2020_777_MOESM8_ESM.xlsx-IDC_HotNet2_SNV_input-Unnamed_481
Genes (8): LCMT2 NXF1 RIGI HYDIN BPTF PHYH HEATR6 ATP8B1

Column: 12920_2020_777_MOESM8_ESM.xlsx-IDC_HotNet2_SNV_input-Unnamed_482
Genes (9): TMEM94 CDYL2 BLOC1S6 CHRM1 HSPA14 CUBN SERPINB10 UBAP1 GPR142

Column: 12920_2020_777_MOESM8_ESM.xlsx-IDC_HotNet2_SNV_input-Unnamed_483
Genes (9): KIF24 CD300C ZDHHC7 SERPINB10 CEP152 SKIDA1 FBF1 ODAD2 SLC22A8

Column: 12920_2020_777_MOESM8_ESM.xlsx-IDC_HotNet2_SNV_input-Unnamed_484
Genes (9): BMS1 TNRC6C GBA2 ZNF438 ZNF407 DNAAF4 CDR2L SLC22A8 PRPF8

Column: 12920_2020_777_MOESM8_ESM.xlsx-IDC_HotNet2_SNV_input-Unnamed_485
Genes (9): POLR1E TRMT112 LMNB2 ENGASE NLRP1 ZEB1 RNF213 HERC1 FRMPD2

Column: 12920_2020_777_MOESM8_ESM.xlsx-IDC_HotNet2_SNV_input-Unnamed_486
Genes (9): RNF213 MFSD12 PRDX5 AGAP6 ANKRD12 TJP2 SLC46A1 PRMT2IP EPC1

Column: 12920_2020_777_MOESM8_ESM.xlsx-IDC_HotNet2_SNV_input-Unnamed_487
Genes (9): CUL2 PIEZO2 RNF213 SLC22A11 TMIGD2 ANK3 IREB2 FOXN1 CFAP95

Column: 12920_2020_777_MOESM8_ESM.xlsx-IDC_HotNet2_SNV_input-Unnamed_488
Genes (9): RET TRPM6 SAXO2 MAP4K2 MYPN ENDOV KDM4B TAF4B NF1
